Paper: PMC9296940 (part 1 of 4)
Gene lists read by software from the paper's tables and supplementary files (Rummagene). Names were converted to human gene symbols, whatever the organism studied; row order is not kept.

Column: crt-2021-854_S10_Table.xlsx-S10_Table-Unnamed_1
Genes (6): CDKAL1, E2F3, HDGFL1, MBOAT1, PRL, SOX4

Column: crt-2021-854_S10_Table.xlsx-S10_Table-Unnamed_3
Genes (8): ANO1, CCND1, FGF19, FGF3, FGF4, LTO1, MYEOV, TPCN2

Column: crt-2021-854_S10_Table.xlsx-S10_Table-Unnamed_4
Genes (38): ADA, CCN5, DBNDD2, FITM2, GDAP1L1, GTSF1L, HNF4A, IFT52, JPH2, KCNK15, KCNS1, L3MBTL1, MATN4, MYBL2, OSER1, PABPC1L, PI3, PIGT, PKIG, R3HDML, RBPJL, RIMS4, SDC4, SEMG1, SEMG2, SERINC3, SGK2, SLPI, STK4, SYS1, TOMM34, TOX2, TP53TG5, TTPAL, WFDC12, WFDC2, WFDC5, YWHAB

Column: crt-2021-854_S10_Table.xlsx-S10_Table-Unnamed_5
Genes (10): CFAP126, FCGR2A, FCGR2B, FCGR2C, FCGR3A, FCGR3B, FCRLA, HSPA6, MPZ, SDHC

Column: crt-2021-854_S10_Table.xlsx-S10_Table-Unnamed_9
Genes (14): AFF3, C2orf15, CHST10, CRACDL, EIF5B, LIPT1, LONRF2, LYG1, LYG2, MITD1, MRPL30, REV1, TSGA10, TXNDC9

Column: crt-2021-854_S10_Table.xlsx-S10_Table-Unnamed_10
Genes (28): ATG7, ATP2B2, BRK1, CIDEC, CRELD1, EMC3, FANCD2, FANCD2OS, GHRL, HRH1, IL17RC, IL17RE, IRAK2, JAGN1, MKRN2, PPARG, PRRT3, RAF1, SEC13, SLC6A1, SLC6A11, SYN2, TAMM41, TATDN2, TIMP4, TSEN2, VGLL4, VHL

Column: crt-2021-854_S10_Table.xlsx-S10_Table-Unnamed_13
Genes (46): ADARB2, AKR1C1, AKR1C2, AKR1C3, AKR1C4, AKR1C8, AKR1E2, ANKRD16, ASB13, ATP5F1C, CALML3, CALML5, CELF2, DHTKD1, DIP2C, ECHDC3, FBH1, GATA3, GDI2, GTPBP4, IDI1, IDI2, IL15RA, IL2RA, ITIH2, ITIH5, KIN, KLF6, LARP4B, NET1, PFKFB3, PFKP, PITRM1, PRKCQ, PROSER2, RBM17, SFMBT2, TAF3, TASOR2, TUBAL3, TUBB8, UCN3, UPF2, USP6NL, WDR37, ZMYND11

Column: crt-2021-854_S10_Table.xlsx-S10_Table-Unnamed_14
Genes (66): ALDOA, ASPHD1, BCL7C, BOLA2, BOLA2B, C16orf54, CD2BP2, CDIPT, CFAP119, CORO1A, CTF1, DCTPP1, DOC2A, FBRS, FBXL19, FIMP1, GDPD3, HIRIP3, HSD3B7, INO80E, ITGAL, KCTD13, KIF22, MAPK3, MAZ, MVP, MYL11, ORAI3, PAGR1, PHKG2, PPP4C, PRR14, PRRT2, PRSS53, QPRT, RNF40, SEPHS2, SETD1A, SEZ6L2, SLX1A, SLX1B, SPN, SRCAP, STX1B, STX4, SULT1A3, SULT1A4, TAOK2, TBC1D10B, TBX6, TLCD3B, TMEM219, VKORC1, YPEL3, ZG16, ZNF48, ZNF629, ZNF646, ZNF668, ZNF688, ZNF689, ZNF747, ZNF764, ZNF768, ZNF771, ZNF785

Column: crt-2021-854_S10_Table.xlsx-S10_Table-Unnamed_15
Genes (5): ATF7IP2, EMP2, GRIN2A, HAPSTR1, TEKT5

Column: crt-2021-854_S10_Table.xlsx-S10_Table-Unnamed_16
Genes (36): APOBEC4, ARPC5, BRINP3, C1orf21, CACNA1E, COLGALT2, DHX9, EDEM3, GLUL, HMCN1, IVNS1ABP, LAMC1, LAMC2, NCF2, NIBAN1, NMNAT2, NPL, ODR4, PDC, PLA2G4A, PRG4, PTGS2, RGL1, RGS16, RGS8, RGSL1, RNASEL, RNF2, SHCBP1L, SMG7, SWT1, TEDDM1, TPR, TRMT1L, TSEN15, ZNF648

Column: crt-2021-854_S10_Table.xlsx-S10_Table-Unnamed_17
Genes (18): MRPL16, MS4A1, MS4A12, MS4A13, MS4A14, MS4A2, MS4A3, MS4A4A, MS4A5, MS4A6A, MS4A6E, MS4A7, MS4A8, OOSP2, OR10V1, PATL1, STX3, TCN1

Column: crt-2021-854_S9_Table.xlsx-S9_Table-Unnamed_2
Genes (46): ANO9, AP2A2, B4GALNT4, BET1L, CD151, CDHR5, CEND1, CHID1, CIMAP1A, CRACR2B, DEAF1, DRD4, EPS8L2, GATD1, HRAS, IFITM1, IFITM2, IFITM3, IFITM5, IRF7, LMNTD2, LRRC56, MUC2, MUC5B, MUC6, NLRP6, PGGHG, PHRF1, PIDD1, PKP3, PNPLA2, POLR2L, PSMD13, PTDSS2, RASSF7, RIC8A, RNH1, RPLP2, SCT, SIGIRR, SIRT3, SLC25A22, TALDO1, TMEM80, TOLLIP, TSPAN4

Column: crt-2021-854_S9_Table.xlsx-S9_Table-Unnamed_3
Genes (19): CDKN2A, CDKN2B, DMRTA1, ELAVL2, IFNA1, IFNA10, IFNA13, IFNA14, IFNA16, IFNA17, IFNA2, IFNA5, IFNA6, IFNA7, IFNA8, IFNE, KLHL9, MTAP, TUSC1

Column: crt-2021-854_S9_Table.xlsx-S9_Table-Unnamed_6
Genes (99): AACS, ABCB9, ACADS, ADGRD1, ANAPC5, ANKLE2, ARL6IP4, ATP6V0A2, B3GNT4, BCL7A, BRI3BP, C12orf43, CAMKK2, CCDC62, CCDC92, CDK2AP1, CFAP251, CHFR, CLIP1, DDX51, DDX55, DENR, DHX37, DIABLO, DNAH10, EIF2B1, EP400, FBRSL1, FZD10, GALNT9, GLT1D1, GOLGA3, GTF2H3, HCAR1, HCAR2, HCAR3, HIP1R, HNF1A, HPD, IL31, KDM2B, KMT5A, KNTC1, LRRC43, MLXIP, MMP17, MORN3, MPHOSPH9, MTRFR, NCOR2, NOC4L, OASL, OGFOD2, ORAI1, P2RX2, P2RX4, P2RX7, PGAM5, PITPNM2, PIWIL1, POLE, PSMD9, PUS1, PXMP2, RAN, RFLNA, RHOF, RILPL1, RILPL2, RIMBP2, RNF34, RSRC2, SBNO1, SCARB1, SETD1B, SFSWAP, SLC15A4, SNRNP35, SPPL3, STX2, TCTN2, TMED2, TMEM120B, TMEM132B, TMEM132C, TMEM132D, UBC, ULK1, UNC119B, VPS33A, VPS37B, ZCCHC8, ZNF10, ZNF140, ZNF26, ZNF268, ZNF605, ZNF664, ZNF84

Column: crt-2021-854_S9_Table.xlsx-S9_Table-Unnamed_7
Genes (214): ABHD14A, ABHD14A-ACY1, ABHD14B, ABHD6, ACOX2, ACTR8, ACY1, ADAMTS9, ALAS1, AMIGO3, AMT, APEH, APPL1, ARF4, ARHGEF3, ARIH2, ARL6IP5, ASB14, ATRIP, ATXN7, BAP1, BSN, C3orf18, C3orf49, C3orf62, CACNA1D, CACNA2D2, CACNA2D3, CADPS, CAMKV, CAMP, CCDC51, CCDC66, CCDC71, CDC25A, CDHR4, CELSR3, CEP15, CFAP20DC, CHDH, CISH, COL7A1, CSPG5, CYB561D2, DAG1, DALRD3, DCAF1, DCP1A, DENND6A, DHX30, DNAH1, DNAH12, DNASE1L3, DOCK3, DUSP7, EBLN2, EIF4E3, ELP6, EOGT, ERC2, FAM107A, FAM3D, FBXW12, FEZF2, FHIT, FLNB, FOXP1, FRMD4B, GLT8D1, GLYCTK, GMPPB, GNAI2, GNAT1, GNL3, GPR27, GPR62, GPX1, GRM2, GXYLT2, HEMK1, HESX1, HYAL1, HYAL2, HYAL3, IFRD2, IHO1, IL17RB, IL17RD, IMPDH2, INKA1, IP6K1, IP6K2, IQCF1, IQCF2, IQCF3, IQCF5, IQCF6, ITIH1, ITIH3, ITIH4, KBTBD8, KCTD6, KIF9, KLHDC8B, KLHL18, LAMB2, LMOD3, LRIG1, LRTM1, LSMEM2, MAGI1, MANF, MAP4, MAPKAPK3, MITF, MON1A, MST1, MST1R, MUSTN1, NCKIPSD, NDUFAF3, NEK4, NICN1, NISCH, NME6, NPRL2, NT5DC2, P4HTM, PARP3, PBRM1, PCBP4, PDE12, PDHB, PDZRN3, PFKFB4, PHF7, PLXNB1, POC1A, PPM1M, PPP4R2, PRICKLE2, PRKAR2A, PRKCD, PROK2, PSMD6, PTPN23, PTPRG, PXK, QRICH1, RAD54L2, RASSF1, RBM15B, RBM5, RBM6, RFT1, RHOA, RNF123, RPL29, RPP14, RRP9, RYBP, SCAP, SELENOK, SEMA3B, SEMA3F, SEMA3G, SETD2, SFMBT1, SHISA5, SHQ1, SLC25A20, SLC25A26, SLC26A6, SLC38A3, SLMAP, SMARCC1, SNTN, SPATA12, SPCS1, SPINK8, STAB1, STIMATE, STIMATE-MUSTN1, SUCLG2, SYNPR, TAFA1, TAFA4, TASOR, TCTA, TEX264, THOC7, TKT, TLR9, TMA7, TMEM115, TMEM89, TMF1, TNNC1, TRAIP, TREX1, TUSC2, TWF2, UBA3, UBA7, UCN2, UQCC5, UQCRC1, USP19, USP4, WDR6, WDR82, WNT5A, ZMYND10, ZNF589

Column: crt-2021-854_S9_Table.xlsx-S9_Table-Unnamed_10
Genes (216): AAMP, ABCA12, ABCB6, ACKR3, ACSL3, AGAP1, AGFG1, AGXT, ALPG, ALPI, ALPP, ANKMY1, ANKZF1, ANO7, AP1S3, AQP12A, AQP12B, ARL4C, ARMC9, ARPC2, ASB1, ASB18, ASIC4, ATG16L1, ATG4B, ATG9A, ATIC, B3GNT7, BARD1, BCS1L, BOK, C2orf72, CAB39, CAPN10, CATIP, CCL20, CDK5R2, CFAP65, CHPF, CHRND, CHRNG, CNOT9, CNPPD1, COL4A3, COL4A4, COL6A3, COPS7B, COPS8, COPS9, CRYBA2, CTDSP1, CUL3, CXCR1, CXCR2, CYP27A1, D2HGDH, DAW1, DES, DGKD, DIS3L2, DNAJB2, DNER, DNPEP, DOCK10, DRC11, DTYMK, DUSP28, ECEL1, EFHD1, EIF4E2, EPHA4, ESPNL, FAM124B, FARP2, FARSB, FBXO36, FEV, FN1, GAL3ST2, GBX2, GIGYF2, GLB1L, GMPPA, GPBAR1, GPC1, GPR35, GPR55, HDAC4, HDLBP, HES6, HJURP, HTR2B, IFT54, IGFBP2, IGFBP5, IHH, ILKAP, ING5, INHA, INPP5D, IRS1, ITM2C, KCNE4, KCNJ13, KIF1A, KLHL30, LRRFIP1, MAB21L4, MFF, MLPH, MOGAT1, MREG, MRPL44, MTERF4, NDUFA10, NEU2, NEU4, NGEF, NHEJ1, NMUR1, NPPC, NUCLEOLIN, NYAP2, OBSL1, OR6B2, OR6B3, OTOS, PASK, PAX3, PDCD1, PDE6D, PECR, PER2, PID1, PLCD4, PNKD, PPP1R7, PRKAG3, PRLH, PRR21, PRSS56, PSMD1, PTMA, PTPRN, RAB17, RAMP1, RBM44, RESP18, RETREG2, RHBDD1, RNF25, RNPEPL1, RPL37A, RUFY4, SAG, SCG2, SCLY, SERPINE2, SGPP2, SH3BP4, SLC11A1, SLC16A14, SLC19A3, SLC23A3, SLC4A3, SMARCAL1, SNED1, SNORC, SP100, SP110, SP140, SP140L, SPAG16, SPATA3, SPEG, SPHKAP, SPP2, STK11IP, STK16, STK25, STK36, TEX44, THAP4, TIGD1, TM4SF20, TMBIM1, TMEM169, TMEM198, TNP1, TNS1, TRIP12, TRPM8, TTLL4, TUBA4A, TUBA4B, TWIST2, UBE2F, UGT1A1, UGT1A10, UGT1A3, UGT1A4, UGT1A5, UGT1A6, UGT1A7, UGT1A8, UGT1A9, USP37, USP40, VIL1, VWC2L, WDFY1, WNT10A, WNT6, XRCC5, ZFAND2B, ZNF142

Column: crt-2021-854_S9_Table.xlsx-S9_Table-Unnamed_12
Genes (11): CIMIP2A, CYSRT1, EXD3, NELFB, NOXA1, NRARP, RNF224, SLC34A3, STPG3, TOR4A, TUBB4B

Column: crt-2021-854_S9_Table.xlsx-S9_Table-Unnamed_14
Genes (63): ABHD16A, AGER, AGPAT1, AIF1, APOM, ATF6B, ATP6V1G2, BAG6, BTNL2, C2, C4A, C4B, C6orf47, CFB, CLIC1, CSNK2B, CYP21A2, DDAH2, DDX39B, DXO, EGFL8, EHMT2, FKBPL, GPANK1, GPSM3, HLA-DRA, HLA-DRB5, HSPA1A, HSPA1B, HSPA1L, LSM2, LST1, LTA, LTB, LY6G5B, LY6G5C, LY6G6C, LY6G6D, LY6G6F, MCCD1, MICB, MPIG6B, MSH5, NCR3, NELFE, NEU1, NFKBIL1, NOTCH4, PBX2, PPT2, PRRC2A, PRRT1, RNF5, SAPCD1, SKIC2, SLC44A4, TNF, TNXB, TSBP1, VARS1, VWA7, WHR1, ZBTB12

Column: crt-2021-854_S9_Table.xlsx-S9_Table-Unnamed_15
Genes (49): ADCK5, ARHGAP39, BOP1, C8orf33, C8orf82, CATSPERQ, COMMD5, CPSF1, CYC1, DGAT1, EPPK1, EXOSC4, FBXL6, FOXH1, GPAA1, GPT, GRINA, HGH1, HSF1, KIFC2, LRRC14, LRRC24, MAF1, MROH1, NRBP2, OPLAH, PARP10, PLEC, PPP1R16A, PUF60, RECQL4, RPL8, SCRT1, SCX, SHARPIN, SLC33A2, SLC39A4, SLC52A2, SPATC1, TONSL, VPS28, WDR97, ZFTRAF1, ZNF16, ZNF250, ZNF251, ZNF34, ZNF517, ZNF7

Column: crt-2021-854_S9_Table.xlsx-S9_Table-Unnamed_16
Genes (16): BDP1, CARTPT, CCDC125, GTF2H2, GTF2H2C, GTF2H2C_2, MARVELD2, MCCC2, NAIP, OCLN, RAD17, SERF1A, SERF1B, SMN1, SMN2, TAF9

Column: crt-2021-854_S9_Table.xlsx-S9_Table-Unnamed_17
Genes (41): ATL3, BAD, CATSPERZ, CCDC88B, CHRM1, COX8A, DNAJC4, ESRRA, FERMT3, FKBP2, FLRT1, GPR137, KCNK4, LGALS12, MACROD1, MARK2, NAA40, NUDT22, OTUB1, PLAAT2, PLAAT3, PLAAT4, PLAAT5, PLCB3, PPP1R14B, PRDX5, RCOR2, RTN3, SLC22A10, SLC22A24, SLC22A25, SLC22A6, SLC22A8, SLC22A9, SLC3A2, SPINDOC, STIP1, TRMT112, TRPT1, VEGFB, ZFTA

Column: crt-2021-854_S9_Table.xlsx-S9_Table-Unnamed_19
Genes (86): ACP5, ANGPTL8, BEST2, C19orf38, C19orf53, CACNA1A, CALR, CARM1, CCDC159, CNN1, DAND5, DHPS, DNASE2, DOCK6, ECSIT, ELAVL3, ELOF1, EPOR, FARSA, FBXW9, GADD45GIP1, GCDH, GET3, HOOK2, IER2, JUNB, KANK2, KLF1, LDLR, LYL1, MAN2B1, MAST1, MRI1, NACC1, NFIX, ODAD3, PLPPR2, PRDX2, PRKCSH, RAB3D, RAD23A, RGL3, RNASEH2A, RTBDN, SMARCA4, SPC24, STX10, SWSAP1, SYCE2, TIMM29, TMED1, TMEM205, TNPO2, TRIR, TRMT1, TSPAN16, WDR83, WDR83OS, YIPF2, YJU2B, ZNF136, ZNF20, ZNF433, ZNF439, ZNF44, ZNF440, ZNF441, ZNF442, ZNF443, ZNF490, ZNF491, ZNF563, ZNF564, ZNF625, ZNF627, ZNF653, ZNF69, ZNF700, ZNF709, ZNF763, ZNF791, ZNF799, ZNF823, ZNF844, ZNF878, ZSWIM4

Column: crt-2021-854_S9_Table.xlsx-S9_Table-Unnamed_20
Genes (161): AARS1, ACSF3, ADAD2, ADAMTS18, ADAT1, ANKRD11, AP1G1, APRT, ATMIN, ATP2C2, ATXN1L, BANP, BCAR1, BCO1, C16orf46, C16orf95, CA5A, CALB2, CBFA2T3, CDH13, CDH15, CDK10, CDT1, CDYL2, CENPN, CFDP1, CHMP1A, CHST4, CHST5, CHST6, CIBAR2, CLEC18B, CLEC18C, CLEC3A, CLMB, CMC2, CMIP, CMTR2, CNTNAP4, COG4, COTL1, COX4I1, CPNE7, CRISPLD2, CTRB1, CTRB2, CTU2, CYBA, DBNDD1, DDX19A, DDX19B, DEF8, DHODH, DHX38, DNAAF1, DPEP1, DRC4, DYNLRB2, EMC8, EXOSC6, FA2H, FANCA, FBXO31, FCSK, FOXC2, FOXF1, FOXL1, GABARAPL2, GALNS, GAN, GCSH, GINS2, GLG1, GSE1, HP, HPR, HSBP1, HSD17B2, HSDL1, HYDIN, IL17C, IL34, IRF8, IST1, JPH3, KARS1, KCNG4, KIAA0513, KLHDC4, KLHL36, LDHD, MAF, MAP1LC3B, MARVELD3, MBTPS1, MC1R, MEAK7, MLKL, MLYCD, MON1B, MPHOSPH6, MTHFSD, MTSS2, MVD, NECAB2, NUDT7, OSGIN1, PABPN1L, PDPR, PHLPP2, PIEZO1, PKD1L2, PKD1L3, PLCG2, PMFBP1, PRDM7, PSMD7, RFWD3, RNF166, RPL13, SDR42E1, SF3B3, SLC22A31, SLC38A8, SLC7A5, SNAI3, SPATA2L, SPATA33, SPG7, SPIRE2, ST3GAL2, SYCE1L, TAF1C, TAT, TCF25, TERF2IP, TMEM170A, TMEM231, TRAPPC2L, TUBB3, TXNL4B, USP10, VAC14, VAT1L, VPS9D1, WDR59, WFDC1, WWOX, ZC3H18, ZCCHC14, ZDHHC7, ZFHX3, ZFP1, ZFPM1, ZNF19, ZNF23, ZNF276, ZNF469, ZNF778, ZNF821, ZNRF1

Column: crt-2021-854_S9_Table.xlsx-S9_Table-Unnamed_21
Genes (71): ACHE, ACTL6B, AGFG2, ALKBH4, AP1S1, AP4M1, CLDN15, CNPY4, COL26A1, COPS6, CUX1, EPHB4, EPO, FAM185A, FBXO24, FIS1, GAL3ST4, GIGYF1, GNB2, GPC2, IFT22, LAMTOR4, LRCH4, LRWD1, MBLAC1, MCM7, MEPCE, MOGAT3, MOSPD3, MUC12, MUC17, MYL10, NAT16, NYAP1, ORAI2, PCOLCE, PILRA, PILRB, PLOD3, POLR2J, POLR2J2, POLR2J3, POP7, PPP1R35, PRKRIP1, PVRIG, RASA4, SAP25, SERPINE1, SH2B2, SLC12A9, SPACDR, SPDYE2, SPDYE2B, SPDYE3, SPDYE6, SRRT, STAG3, TAF6, TFR2, TRAPPC14, TRIM56, TRIP6, TSC22D4, UFSP1, UPK3BL1, VGF, ZAN, ZCWPW1, ZNF3, ZNHIT1

Column: crt-2021-854_S9_Table.xlsx-S9_Table-Unnamed_23
Genes (92): ACSS3, ACTR6, ALX1, AMDHD1, ANKS1B, ANO4, APAF1, ATP2B1, ATXN7L3B, BBS10, BLTP3B, BTG1, CAPS2, CCDC38, CCDC59, CCER1, CDK17, CEP290, CEP83, CRADD, CSRP2, DCN, DEPDC4, DUSP6, E2F7, EEA1, ELK3, EPYC, FGD6, GALNT4, GARIN6, GAS2L3, GLIPR1, GLIPR1L1, GLIPR1L2, HAL, IKBIP, KCNC2, KERA, KITLG, KRR1, LIN7A, LRRIQ1, LTA4H, LUM, METAP2, METTL25, MGAT4C, MRPL42, MYF5, MYF6, NAP1L1, NAV3, NDUFA12, NEDD1, NR1H4, NR2C1, NTN4, NTS, NUDT4, NUDT4B, OSBPL8, OTOGL, PAWR, PHLDA1, PLEKHG7, PLXNC1, POC1B, POC1B-GALNT4, PPFIA2, PPP1R12A, PTPRQ, RASSF9, RLIG1, SCYL2, SLC17A8, SLC25A3, SLC6A15, SNRPF, SOCS2, SYT1, TMCC3, TMPO, TMTC2, TMTC3, TRHDE, TSPAN19, UBE2N, USP44, VEZT, ZC3H11D, ZDHHC17

Column: crt-2021-854_S9_Table.xlsx-S9_Table-Unnamed_24
Genes (68): ADNP2, ATP9B, BCL2, C18orf63, CBLN2, CCBE1, CCDC102B, CD226, CDH19, CDH20, CDH7, CNDP1, CNDP2, CPLX4, CTDP1, CYB5A, DIPK1C, DOK6, DSEL, FBXO15, GALR1, GRP, HMSD, HSBP1L1, KCNG2, KDSR, LMAN1, MALT1, MBP, MC4R, NETO1, NFATC1, PARD6G, PHLPP1, PIGN, PMAIP1, PTGR3, RAX, RBFA, RELCH, RNF152, RTTN, SALL3, SEC11C, SERPINB10, SERPINB11, SERPINB12, SERPINB13, SERPINB2, SERPINB3, SERPINB4, SERPINB5, SERPINB7, SERPINB8, SLC66A2, SMIM21, SOCS6, TIMM21, TMX3, TNFRSF11A, TSHZ1, TXNL4A, VPS4B, ZCCHC2, ZNF236, ZNF407, ZNF516, ZNF532

Column: crt-2021-854_S9_Table.xlsx-S9_Table-Unnamed_25
Genes (112): ABCG1, ADARB1, AGPAT3, AIRE, B3GALT5, BACE2, BRWD1, C2CD2, CBR1, CBR3, CBS, CFAP410, CHAF1B, CLDN14, CLIC6, COL18A1, COL6A1, COL6A2, CRYAA, CSTB, DNMT3L, DOP1B, DSCAM, DYRK1A, ERG, ETS2, FAM3B, FTCD, GATD3, GET1, HLCS, HMGN1, HSF2BP, ICOSLG, IGSF5, ITGB2, KCNE1, KCNE2, KCNJ15, KCNJ6, KRTAP10-1, KRTAP10-10, KRTAP10-11, KRTAP10-12, KRTAP10-2, KRTAP10-3, KRTAP10-4, KRTAP10-5, KRTAP10-6, KRTAP10-7, KRTAP10-8, KRTAP10-9, KRTAP12-1, KRTAP12-2, KRTAP12-3, KRTAP12-4, LCA5L, LRRC3, LSS, MCM3AP, MORC3, MRPS6, MX1, MX2, NDUFV3, PCBP3, PCP4, PDE9A, PDXK, PFKL, PIGP, PKNOX1, POFUT2, PRDM15, PSMG1, PTTG1IP, PWP2, RCAN1, RIPK4, RIPPLY3, RRP1, RRP1B, RSPH1, RUNX1, SETD4, SH3BGR, SIK1, SIM2, SLC19A1, SLC37A1, SLC5A3, SLX9, SMIM11, SPATC1L, SUMO3, TFF1, TFF2, TFF3, TMPRSS2, TMPRSS3, TRAPPC10, TRPM2, TSPEAR, TTC3, U2AF1, UBASH3A, UBE2G2, UMODL1, VPS26C, WDR4, YBEY, ZBTB21

Column: crt-2021-854_S9_Table.xlsx-S9_Table-Unnamed_26
Genes (1663): AADACL3, AADACL4, ABCA4, ABCD3, ABL2, ACADM, ACAP3, ACBD6, ACKR1, ACOT11, ACOT7, ACP6, ACTL8, ACTRT2, ADAM15, ADAM30, ADAMTS4, ADAMTSL4, ADAR, ADCY10, ADGRB2, ADGRL2, ADGRL4, ADIPOR1, ADORA1, ADORA3, ADPRS, AGBL4, AGL, AGMAT, AGO1, AGO3, AGO4, AGRN, AGTRAP, AHCYL1, AHDC1, AIM2, AIRIM, AJAP1, AK2, AK4, AK5, AKIRIN1, AKNAD1, AKR1A1, AKR7A2, AKR7A3, AKR7L, ALDH4A1, ALDH9A1, ALG14, ALG6, ALPL, ALX3, AMIGO1, AMPD1, AMPD2, AMY1A, AMY1B, AMY1C, AMY2A, AMY2B, ANGPTL1, ANGPTL3, ANGPTL7, ANKRD13C, ANKRD34A, ANKRD35, ANKRD45, ANKRD65, ANP32E, ANXA9, AP4B1, APCS, APH1A, APOA2, APOBEC4, AQP10, ARHGAP29, ARHGAP30, ARHGEF10L, ARHGEF11, ARHGEF16, ARHGEF19, ARHGEF2, ARID1A, ARL8A, ARMH1, ARNT, ARPC5, ARTN, ASAP3, ASB17, ASH1L, ASPM, ASTN1, ATAD3A, ATAD3B, ATAD3C, ATF6, ATG4C, ATP13A2, ATP1A1, ATP1A2, ATP1A4, ATP1B1, ATP2B4, ATP5IF1, ATP5PB, ATP6V0B, ATP6V1G3, ATP8B2, ATPAF1, ATXN7L2, AUNIP, AURKAIP1, AXDND1, B3GALT2, B3GALT6, B4GALT2, B4GALT3, BARHL2, BCAN, BCAR3, BCAS2, BCL10, BCL2L15, BCL9, BEND5, BEST4, BGLAP, BLZF1, BMP8A, BMP8B, BNIPL, BOLA1, BRDT, BRINP2, BRINP3, BSDC1, BSND, BTBD19, BTBD8, BTF3L4, BTG2, C1QA, C1QB, C1QC, C1QTNF12, C1orf105, C1orf122, C1orf141, C1orf146, C1orf159, C1orf162, C1orf174, C1orf185, C1orf21, C1orf210, C1orf216, C1orf226, C1orf50, C1orf52, C1orf53, C1orf54, C1orf56, C1orf87, C1orf94, C2CD4D, C8A, C8B, CA14, CA6, CACHD1, CACNA1E, CACNA1S, CACYBP, CADM3, CALML6, CAMK2N1, CAMSAP2, CAMTA1, CAP1, CAPZA1, CAPZB, CASP9, CASQ1, CASQ2, CASZ1, CATSPER4, CC2D1B, CCDC163, CCDC17, CCDC18, CCDC181, CCDC190, CCDC24, CCDC27, CCDC28B, CCDC30, CCN1, CCNL2, CCT3, CD101, CD160, CD164L2, CD1A, CD1B, CD1C, CD1D, CD1E, CD2, CD244, CD247, CD48, CD52, CD53, CD58, CD5L, CD84, CDA, CDC14A, CDC20, CDC42, CDC42SE1, CDC7, CDC73, CDCA8, CDCP2, CDK11A, CDK11B, CDK18, CDKN2C, CELA2A, CELA2B, CELA3A, CELA3B, CELF3, CELSR2, CENPL, CENPS-CORT, CEP104, CEP350, CEP85, CEPT1, CERS2, CFAP107, CFAP126, CFAP141, CFAP144, CFAP276, CFAP45, CFAP57, CFAP74, CFH, CFHR1, CFHR2, CFHR3, CFHR4, CFHR5, CGN, CHD1L, CHD5, CHI3L1, CHI3L2, CHIA, CHIT1, CHRNB2, CHTOP, CIART, CIMAP2, CIMAP3, CIROZ, CITED4, CKS1B, CLCA1, CLCA2, CLCA4, CLCC1, CLCN6, CLCNKA, CLCNKB, CLDN19, CLIC4, CLK2, CLSPN, CLSTN1, CMPK1, CNKSR1, CNN3, CNR2, CNTN2, COA7, COL11A1, COL16A1, COL24A1, COL8A2, COL9A2, COLGALT2, COP1, COPA, CORT, CPLANE2, CPT2, CPTP, CRABP2, CRB1, CRCT1, CREB3L4, CREG1, CRNN, CROCC, CRP, CRTC2, CRYBG2, CRYZ, CSDE1, CSF1, CSF3R, CSMD2, CSRP1, CTBS, CTH, CTNNBIP1, CTPS1, CTRC, CTSK, CTSS, CTTNBP2NL, CYB561D1, CYB5R1, CYB5R5, CYP2J2, CYP4A11, CYP4A22, CYP4B1, CYP4X1, CYP4Z1, CZIB, DAB1, DAP3, DARS2, DBT, DCAF6, DCAF8, DCDC2B, DCLRE1B, DCST1, DCST2, DDAH1, DDI2, DDOST, DDR2, DDX20, DDX59, DEDD, DENND1B, DENND2C, DENND2D, DENND4B, DEPDC1, DFFA, DFFB, DHCR24, DHDDS, DHRS3, DHX9, DIO1, DIPK1A, DIRAS3, DISP3, DLGAP3, DMAP1, DMBX1, DMRTA2, DMRTB1, DNAI3, DNAI4, DNAJB4, DNAJC11, DNAJC16, DNAJC6, DNAJC8, DNALI1, DNASE2B, DNM3, DNTTIP2, DOCK7, DPH2, DPH5, DPM3, DPT, DPYD, DR1, DRAM2, DRAXIN, DSTYK, DUSP12, DUSP23, DVL1, DYNLT4, DYNLT5, E2F2, EBNA1BP2, ECE1, ECHDC2, ECM1, EDEM3, EDN2, EEIG2, EFCAB14, EFCAB7, EFHD2, EFNA1, EFNA3, EFNA4, EIF2B3, EIF3I, EIF4G3, ELAPOR1, ELAVL4, ELF3, ELK4, ELOA, ELOVL1, EMC1, ENO1, ENSA, ENTREP3, EPB41, EPHA10, EPHA2, EPHA8, EPHB2, EPHX4, EPS15, EPS8L3, ERI3, ERICH3, ERMAP, ERRFI1, ESPN, ETNK2, ETV3, ETV3L, EVA1B, EVI5, EXO5, EXOSC10, EXTL1, EXTL2, EYA3, F11R, F13B, F3, F5, FAAH, FAAP20, FABP3, FAF1, FAM110D, FAM131C, FAM151A, FAM163A, FAM167B, FAM20B, FAM43B, FAM76A, FAM78B, FASLG, FBLIM1, FBXO2, FBXO42, FBXO44, FBXO6, FCER1A, FCER1G, FCGR1A, FCGR2A, FCGR2B, FCGR2C, FCGR3A, FCGR3B, FCN3, FCRL1, FCRL2, FCRL3, FCRL4, FCRL5, FCRL6, FCRLA, FCRLB, FDPS, FGGY, FGR, FHAD1, FHL3, FIRRM, FLAD1, FLG, FLG2, FMO1, FMO2, FMO3, FMO4, FMO5, FMOD, FNBP1L, FNDC10, FNDC5, FNDC7, FOXD2, FOXD3, FOXE3, FOXJ3, FPGT, FPGT-TNNI3K, FRRS1, FUBP1, FUCA1, FYB2, GABPB2, GABRD, GADD45A, GALE, GATAD2B, GBA1, GBP1, GBP2, GBP3, GBP4, GBP5, GBP6, GBP7, GCLM, GDAP2, GFI1, GIPC2, GJA4, GJA5, GJA8, GJA9, GJB3, GJB4, GJB5, GLIS1, GLMN, GLMP, GLRX2, GLUL, GMEB1, GNAI3, GNAT2, GNB1, GNG12, GNG5, GNL2, GOLPH3L, GOLT1A, GON4L, GORAB, GPA33, GPATCH3, GPATCH4, GPBP1L1, GPHRA, GPHRB, GPN2, GPR153, GPR157, GPR161, GPR25, GPR3, GPR37L1, GPR52, GPR61, GPR88, GPSM2, GPX7, GRHL3, GRIK3, GSTM1, GSTM2, GSTM3, GSTM4, GSTM5, GTF2B, GUCA2A, GUCA2B, H2AC18, H2AC19, H2AC20, H2AC21, H2BC18, H2BC21, H3C13, H3C14, H3C15, H4C14, H4C15, H6PD, HAO2, HAPLN2, HAX1, HCN3, HCRTR1, HDAC1, HDGF, HECTD3, HENMT1, HES2, HES3, HES4, HES5, HEYL, HFM1, HIPK1, HIVEP3, HJV, HMCN1, HMGB4, HMGCL, HMGCS2, HMGN2, HNRNPCL1, HNRNPR, HOOK1, HORMAD1, HP1BP3, HPCA, HPCAL4, HPDL, HRNR, HS2ST1, HSD17B7, HSD3B1, HSD3B2, HSPA6, HSPB7, HSPG2, HTR1D, HTR6, HYI, ICMT, ID3, IER5, IFFO2, IFI16, IFI44, IFI44L, IFI6, IFNLR1, IFT25, IGFN1, IGSF21, IGSF3, IGSF8, IGSF9, IL12RB2, IL22RA1, IL23R, IL6R, ILDR2, ILF2, INAVA, INKA2, INPP5B, INSL5, INSRR, INTS11, INTS3, IPO13, IPO9, IQCC, IQGAP3, ISG15, ISG20L2, ITGA10, ITGB3BP, ITLN1, ITLN2, IVL, IVNS1ABP, JAK1, JTB, JUN, KANK4, KAZN, KCNA10, KCNA2, KCNA3, KCNAB2, KCNC4, KCND3, KCNJ10, KCNJ9, KCNN3, KCNQ4, KCNT2, KDF1, KDM1A, KDM4A, KDM5B, KHDC4, KHDRBS1, KIAA0040, KIAA0319L, KIAA1614, KIAA2013, KIF14, KIF17, KIF1B, KIF21B, KIF2C, KIFAP3, KIRREL1, KISS1, KLF17, KLHDC7A, KLHDC8A, KLHDC9, KLHL12, KLHL17, KLHL20, KLHL21, KLHL27, KNCN, KPLCE, KPNA6, KPRP, KRTCAP2, KTI12, KYAT3, L1TD1, LAD1, LAMC1, LAMC2, LAMTOR2, LAMTOR5, LAPTM5, LAX1, LCE1A, LCE1B, LCE1C, LCE1D, LCE1E, LCE1F, LCE2A, LCE2B, LCE2C, LCE2D, LCE3A, LCE3B, LCE3C, LCE3D, LCE3E, LCE4A, LCE5A, LCE6A, LCK, LDLRAD1, LDLRAD2, LDLRAP1, LELP1, LEMD1, LENEP, LEPR, LEPROT, LGR6, LHX4, LHX8, LHX9, LIN28A, LINGO4, LIX1L, LMNA, LMO4, LMOD1, LMX1A, LPAR3, LRIF1, LRIG2, LRP8, LRRC38, LRRC39, LRRC40, LRRC41, LRRC42, LRRC47, LRRC52, LRRC7, LRRC71, LRRC8B, LRRC8C, LRRC8D, LRRIQ3, LRRN2, LSM10, LTAP1, LURAP1, LUZP1, LY9, LYPLA2, LYSMD1, LZIC, MAB21L3, MACF1, MACO1, MAD2L2, MAEL, MAGI3, MAGOH, MAN1A2, MAN1C1, MANEAL, MAP3K6, MAP7D1, MARCKSL1, MASP2, MAST2, MATN1, MCL1, MCOLN2, MCOLN3, MDM4, MEAF6, MECR, MED18, MED8, MEF2D, MEGF6, METTL13, METTL18, METTL25B, MEX3A, MFAP2, MFN2, MFSD2A, MGST3, MIB2, MICOS10, MICOS10-NBL1, MIER1, MIGA1, MIIP, MINDY1, MKNK1, MLLT11, MMACHC, MMEL1, MMP23B, MNDA, MNMIP1, MOB3C, MORN1, MOV10, MPC2, MPL, MPZ, MPZL1, MR1, MROH7, MROH9, MRPL20, MRPL24, MRPL37, MRPL9, MRPS14, MRPS15, MRPS21, MRTO4, MSH4, MSTO1, MTF1, MTF2, MTFR1L, MTHFR, MTMR11, MTOR, MTX1, MUC1, MUL1, MUTYH, MXRA8, MYBPH, MYBPHL, MYCBP, MYCL, MYOC, MYOG, MYOM3, MYSM1, NADK, NASP, NAV1, NAXE, NBL1, NBPF1, NBPF10, NBPF11, NBPF14, NBPF15, NBPF3, NBPF4, NBPF6, NBPF9, NCDN, NCF2, NCMAP, NCSTN, NDC1, NDUFS2, NDUFS5, NECAP2, NECTIN4, NEGR1, NEK7, NES, NEXN, NFASC, NFIA, NFYC, NGF, NHLH1, NHLH2, NHSL3, NIBAN1, NIPAL3, NIT1, NKAIN1, NME7, NMNAT1, NMNAT2, NOC2L, NOL9, NOS1AP, NOTCH2, NPHP4, NPHS2, NPL, NPPA, NPPB, NPR1, NR0B2, NR1I3, NR5A2, NRAS, NRDC, NSUN4, NT5C1A, NTMT2, NTNG1, NTRK1, NUAK2, NUCKS1, NUDC, NUDT17, NUF2, NUP210L, OAZ3, ODF2L, ODR4, OLFM3, OLFML2B, OLFML3, OMA1, OPRD1, OPTC, OR10J1, OR10J5, OR10K1, OR10K2, OR10R2, OR10T2, OR10X1, OR10Z1, OR4F16, OR4F29, OR4F3, OR4F5, OR6K2, OR6K3, OR6K6, OR6N1, OR6N2, OR6P1, OR6Y1, ORC1, OSBPL9, OSCP1, OTUD3, OTUD7B, OVGP1, OXCT2, P3H1, PABPC4, PADI1, PADI2, PADI3, PADI4, PADI6, PAFAH2, PALMD, PANK4, PAPPA2, PAQR6, PAQR7, PARK7, PARS2, PATJ, PAX7, PBX1, PBXIP1, PCP4L1, PCSK9, PDC, PDE4B, PDE4DIP, PDIK1L, PDPN, PDZK1, PDZK1IP1, PEA15, PEAR1, PEF1, PER3, PERM1, PEX10, PEX11B, PEX14, PEX19, PFDN2, PGD, PGLYRP3, PGLYRP4, PGM1, PHACTR4, PHC2, PHF13, PHGDH, PHLDA3, PHTF1, PI4KB, PIAS3, PIGC, PIGK, PIGM, PIGV, PIK3C2B, PIK3CD, PIK3R3, PINK1, PIP5K1A, PITHD1, PKLR, PKN2, PKP1, PLA2G2A, PLA2G2C, PLA2G2D, PLA2G2E, PLA2G2F, PLA2G4A, PLA2G5, PLCH2, PLEKHA6, PLEKHG5, PLEKHM2, PLEKHN1, PLEKHO1, PLK3, PLOD1, PLPP3, PLPPR4, PLPPR5, PM20D1, PMF1, PMF1-BGLAP, PMVK, PNRC2, PODN, POGK, POGZ, POLR3C, POLR3GL, POMGNT1, POU2F1, POU3F1, POU5F1B, PPCS, PPFIA4, PPIAL4A, PPIAL4C, PPIAL4D, PPIAL4E, PPIAL4F, PPIAL4G, PPIE, PPIH, PPM1J, PPOX, PPP1R12B, PPP1R15B, PPP1R8, PPT1, PRAMEF1, PRAMEF10, PRAMEF11, PRAMEF12, PRAMEF13, PRAMEF14, PRAMEF15, PRAMEF17, PRAMEF18, PRAMEF19, PRAMEF2, PRAMEF20, PRAMEF22, PRAMEF4, PRAMEF5, PRAMEF6, PRAMEF7, PRAMEF8, PRAMEF9, PRCC, PRDM16, PRDM2, PRDX1, PRDX6, PRELP, PRG4, PRKAA2, PRKAB2, PRKACB, PRKCZ, PRMT6, PROK1, PRPF3, PRPF38A, PRPF38B, PRR9, PRRC2C, PRRX1, PRUNE1, PRXL2B, PSMA5, PSMB2, PSMB4, PSMD4, PSRC1, PTAFR, PTBP2, PTCH2, PTGER3, PTGFR, PTGFRN, PTGS2, PTP4A2, PTPN22, PTPN7, PTPRC, PTPRF, PTPRU, PUM1, PUSL1, PYGO2, PYHIN1, QSOX1, RAB13, RAB25, RAB29, RAB3B, RAB42, RABGAP1L, RABGGTB, RABIF, RAD54L, RALGPS2, RAP1A, RAP1GAP, RASAL2, RAVER2, RBBP4, RBBP5, RBM15, RBM8A, RBMXL1, RBP7, RC3H1, RCAN3, RCC1, RCC2, RCSD1, REG4, REN, RER1, RERE, RFX5, RGL1, RGS1, RGS13, RGS16, RGS18, RGS2, RGS21, RGS4, RGS5, RGS8, RGSL1, RHBDL2, RHBG, RHCE, RHD, RHOC, RIIAD1, RIMKLA, RIMS3, RIT1, RLF, RNASEL, RNF11, RNF115, RNF186, RNF19B, RNF2, RNF207, RNF220, RNF223, RNPC3, RNPEP, RO60, ROR1, RORC, RPA2, RPAP2, RPE65, RPF1, RPL11, RPL22, RPL5, RPRD2, RPS27, RPS6KA1, RPS8, RPTN, RRAGC, RSBN1, RSPO1, RSRP1, RTCA, RUMY2, RUMY4, RUNX3, RUSC1, RWDD3, RXFP4, RXRG, S100A1, S100A10, S100A11, S100A12, S100A13, S100A14, S100A16, S100A2, S100A3, S100A4, S100A5, S100A6, S100A7, S100A7A, S100A8, S100A9, S100PBP, S1PR1, SAMD11, SAMD13, SASS6, SCAMP3, SCMH1, SCNM1, SCNN1D, SCP2, SCYL3, SDC3, SDF4, SDHB, SDHC, SEC16B, SEC22B, SELE, SELENBP1, SELENON, SELL, SELP, SEMA4A, SEMA6C, SERBP1, SERINC2, SERPINC1, SESN2, SETDB1, SF3A3, SF3B4, SFN, SFPQ, SFT2D2, SGIP1, SH2D1B, SH2D2A, SH2D5, SH3BGRL3, SH3GLB1, SHC1, SHCBP1L, SHE, SHISA4, SHISAL2A, SIKE1, SKI, SLAMF1, SLAMF6, SLAMF7, SLAMF8, SLAMF9, SLC16A1, SLC16A4, SLC19A2, SLC1A7, SLC22A15, SLC25A24, SLC25A33, SLC25A34, SLC25A44, SLC27A3, SLC2A1, SLC2A5, SLC2A7, SLC30A2, SLC30A7, SLC35A3, SLC35D1, SLC35E2B, SLC39A1, SLC41A1, SLC44A3, SLC44A5, SLC45A1, SLC45A3, SLC50A1, SLC5A9, SLC60A1, SLC66A1, SLC6A17, SLC6A9, SLC71A1, SLC9A1, SLC9C2, SLFNL1, SMAP2, SMCP, SMG5, SMG7, SMIM12, SMPDL3B, SNAPIN, SNIP1, SNRNP40, SNRPE, SNX27, SNX7, SOAT1, SORT1, SOX13, SPAG17, SPATA21, SPATA46, SPATA6, SPEN, SPOCD1, SPRR1A, SPRR1B, SPRR2A, SPRR2B, SPRR2D, SPRR2E, SPRR2F, SPRR2G, SPRR3, SPRR4, SPSB1, SPTA1, SRARP, SRGAP2B, SRM, SRRM1, SRSF10, SRSF11, SRSF4, SSBP3, SSR2, SSU72, SSX2IP, ST3GAL3, ST6GALNAC3, ST6GALNAC5, ST7L, STIL, STK40, STMN1, STPG1, STRIP1, STX12, STX6, STXBP3, SUCO, SV2A, SVBP, SWT1, SYCP1, SYDE2, SYF2, SYNC, SYPL2, SYT11, SYT2, SYT6, SYTL1, SZRD1, SZT2, TACSTD2, TADA1, TAF12, TAF13, TAFA3, TAGLN2, TAL1, TARDBP, TARS2, TAS1R1, TAS1R2, TAS1R3, TBX15, TBX19, TCEA3, TCEANC2, TCHH, TCHHL1, TDRD10, TDRD5, TDRKH, TEDDM1, TEKT2, TENT5B, TENT5C, TESK2, TEX35, TEX38, TFAP2E, TGFBR3, THAP3, THBS3, THEM4, THEM5, THEMIS2, THRAP3, TIE1, TIMM17A, TINAGL1, TIPE2, TIPRL, TLCD4, TLCD4-RWDD3, TM2D1, TMCC2, TMCO1, TMCO2, TMCO4, TMED5, TMEM125, TMEM167B, TMEM183A, TMEM200B, TMEM201, TMEM222, TMEM234, TMEM240, TMEM278, TMEM35B, TMEM39B, TMEM50A, TMEM51, TMEM52, TMEM53, TMEM54, TMEM59, TMEM61, TMEM69, TMEM79, TMEM81, TMEM82, TMEM9, TMOD4, TNFAIP8L2-SCNM1, TNFRSF14, TNFRSF18, TNFRSF1B, TNFRSF25, TNFRSF4, TNFRSF8, TNFRSF9, TNFSF18, TNFSF4, TNN, TNNI1, TNNI3K, TNNT2, TNR, TOE1, TOMM40L, TOR1AIP1, TOR1AIP2, TOR3A, TP73, TPM3, TPR, TPRG1L, TRAPPC3, TRIM33, TRIM45, TRIM46, TRIM62, TRIM63, TRIT1, TRMT13, TRMT1L, TRNAU1AP, TRNP1, TSACC, TSEN15, TSHB, TSLIG1, TSPAN1, TSPAN2, TSSK3, TSTD1, TTC22, TTC24, TTC34, TTC39A, TTC4, TTF2, TTLL10, TTLL7, TUFT1, TUT4, TXLNA, TXNDC12, TXNIP, TYW3, UAP1, UBAP2L, UBE2J2, UBE2Q1, UBE2T, UBE2U, UBE4B, UBIAD1, UBL4B, UBQLN4, UBR4, UBXN10, UBXN11, UCHL5, UCK2, UFC1, UHMK1, UQCRH, UQCRHL, UROD, USF1, USP1, USP21, USP24, USP33, USP48, UTP11, UTS2, VAMP3, VAMP4, VANGL1, VANGL2, VAV3, VCAM1, VHLL, VPS13D, VPS45, VPS72, VSIG8, VTCN1, VWA1, VWA5B1, WARS2, WASF2, WDR3, WDR47, WDR77, WDTC1, WLS, WNT2B, WNT4, WRAP73, XCL1, XCL2, XKR8, XPR1, YARS1, YBX1, YIPF1, YRDC, YTHDF2, YY1AP1, ZBED6, ZBTB17, ZBTB37, ZBTB40, ZBTB41, ZBTB48, ZBTB7B, ZBTB8A, ZBTB8B, ZC3H11A, ZC3H12A, ZCCHC17, ZDHHC18, ZFP69, ZFP69B, ZFYVE9, ZMPSTE24, ZMYM1, ZMYM4, ZMYM6, ZMYND12, ZNF281, ZNF326, ZNF362, ZNF436, ZNF593, ZNF644, ZNF648, ZNF683, ZNF684, ZNF687, ZNF691, ZNF697, ZNHIT6, ZRANB2, ZSCAN20, ZSWIM5, ZYG11A, ZYG11B, ZZZ3
